Paper: PMC11748594
Gene lists read by software from the paper's tables and supplementary files (Rummagene). Names were converted to human gene symbols, whatever the organism studied; row order is not kept.

Column: 12933_2024_Article_2558.nxml-Table_2-Gene
Genes (11): ABCG1, BAIAP2, CPT1A, DHX16, GARRE1, NCOR2, PHGDH, POR, RARA, SREBF1, TXNIP

Column: 12933_2024_Article_2558.nxml-Table_3-Gene
Genes (6): APMAP, CALR, CPT1A, IL18, MAN2A2, TXNIP

Column: 12933_2024_Article_2558.nxml-Table_4-Gene
Genes (8): ABCG1, ADGRL1, BAIAP2, COG5, MPEG1, POR, SREBF1, TARBP1

Column: 12933_2024_2558_MOESM2_ESM.xlsx-Table_S1-UCSC_RefGene_Name
Genes (22): APMAP, CALR, DENND3, DQX1, EPPK1, GARRE1, HACL2, IL18, MAN2A2, MDN1, MPO, MYO5C, NHERF1, PFKFB3, PHGDH, POR, PRKAR2B, QTGAL, SAMTOR, SLC51A, TNXB, TXNIP

Column: 12933_2024_2558_MOESM2_ESM.xlsx-Table_S2-UCSC_RefGene_Name
Genes (33): ADO, APLP2, BAIAP2, CPT1A, DAZAP1, DHX16, FLAD1, FUT4, GNG12, GP1BA, IGF1R, LPAR5, LY86, MAP2K7, MRTFA, NCOR2, NR1H3, PEX10, PFKFB3, PRDM10, QTGAL, RASSF1, RCC2, RNF39, SLC1A5, SLC44A4, SLC7A5, SLC9A1, SNCA, SYNGR1, VARS1, XRCC3, ZNF154

Column: 12933_2024_2558_MOESM2_ESM.xlsx-Table_S3-UCSC_RefGene_Name
Genes (37): ABCG1, APMAP, BAIAP2, BLCAP, BTF3, CALR, CPT1A, DENND3, DHX16, DNAJB12, DQX1, EPPK1, GARRE1, HACL2, IL18, LDLRAD2, MAN2A2, MDN1, MPEG1, MPO, MS4A13, MYO5C, NCOR2, NHERF1, PFKFB3, PHGDH, POR, PRKAR2B, QTGAL, RARA, RHBDD2, SAMTOR, SLC51A, SREBF1, TNXB, TXNIP, XRCC3

Column: 12933_2024_2558_MOESM2_ESM.xlsx-Table_S4-UCSC_RefGene_Name
Genes (5): APMAP, CALR, IL18, MAN2A2, TXNIP

Column: 12933_2024_2558_MOESM2_ESM.xlsx-Table_S5-UCSC_RefGene_Name
Genes (82): ABCG1, ANK2, APBB1IP, ASAH1, ATP2A3, B3GALT4, BAIAP2, BICRA, BLCAP, CALM1, CBFA2T3, CCDC177, CDC42SE1, CHLSN, CHST11, CLIC5, CPT1A, CSK, CTBP1, CUX1, DAZAP1, DENND3, DHX16, DLGAP1, DLGAP2, ELMO3, ERGIC1, ETS1, EXOC3, FHIP2A, FLAD1, GNA12, GZMH, INPP4A, LMF1, LRIG3, MAN2A2, MDN1, MGRN1, MPO, MRM3, MSMO1, NOLC1, OR8B4, PFKFB3, PHF13, PHRF1, PILRB, PNPO, POR, PPARD, PRDX1, PRPSAP1, PSMG4, RAI1, RARA, RCC2, RORC, SCFD2, SGK1, SKI, SLC12A6, SLC7A11, SPG11, SPMIP9, SPRR2F, SREBF1, ST6GALNAC5, SYS1, TBC1D24, TBCD, TEX29, TGIF2, TNIP1, TNRC6C, TRIM8, TSC2, TXNIP, UNC119B, XRCC3, ZCCHC14, ZNRF1

Column: 12933_2024_2558_MOESM2_ESM.xlsx-Table_S6-UCSC_RefGene_Name
Genes (29): ABCG1, ANKS3, BAIAP2, BLCAP, BTF3, CLEC9A, DENND3, DHCR24, FLAD1, GARRE1, MGRN1, MPO, MRM3, MRTFA, MSMO1, NHERF1, NR1H3, PFKFB3, PILRB, POR, RARA, RORC, SAMTOR, SCFD2, TBC1D24, TNFRSF8, TRIB1, TXNIP, USP42

Column: 12933_2024_2558_MOESM2_ESM.xlsx-Table_S7-UCSC_RefGene_Name
Genes (40): ABCG1, ACOT7, AGO2, AP2A2, C6orf136, CCDC85C, CD81, CD96, CDC42EP4, CEBPG, CILP, CPT1A, DEDD2, DPYSL4, ERGIC1, GIGYF2, HACL2, JPH2, LAT, MAN2A2, MARK2, MRTFA, MSI2, NOTCH1, ODAD2, OSBP2, P4HB, PEMT, PRDM16, RASSF1, REEP4, SLC10A6, SYNGR1, TBC1D24, TCF12, THUMPD2, TP63, TXNIP, UCKL1, ZNF598

Column: 12933_2024_2558_MOESM2_ESM.xlsx-Table_S9-UCSC_RefGene_Name
Genes (21): ADCY7, CHDH, CPSF4L, DENND3, FOXK2, GARRE1, IGF1R, KLF16, MAN2A2, MRM3, MUS81, NHERF1, RNASE7, SLC51A, SOX9, TBC1D1, TECPR1, THSD7A, TMTC2, TNRC18, TXNIP

Column: 12933_2024_2558_MOESM2_ESM.xlsx-Table_S12-gene
Genes (94): ABCG1, ADGRL1, APMAP, ARHGAP30, ATPAF2, B4GALT3, BAIAP2, C19orf53, CARS1, CC2D1A, CCDC92, CCR7, CD300E, CD300LF, CDKN1C, CHMP6, CLTB, COG5, CPT1A, CST7, CXXC5, DHPS, DOK1, DRG2, DTX4, EEF1D, EEPD1, FCGR2C, FN3KRP, GARRE1, GCDH, GET3, GPI, HERPUD2, HIP1, HOOK2, IKZF3, IL15RA, IL27RA, IQGAP1, LAT, LOXL3, MAN2A2, METRNL, MOGS, MPEG1, MPO, MRI1, MS4A1, MS4A6A, MYO5A, NCOR2, P2RY13, PACC1, PAIP2, PDE4DIP, POM121C, POR, PRKCQ, PYCR3, RAI1, RASAL3, RHBDD2, RHPN1, RNF115, SAMD1, SCARB1, SDHD, SGF29, SIMC1, SLAMF1, SLAMF7, SLC16A5, SMCR8, SPNS1, SREBF1, STYXL1, SULT1A2, TARBP1, TMEM109, TMEM120A, TMOD3, TOM1L2, TOMM20, TRMT1, TTC31, TTI1, TUFM, UBASH3A, UNC45A, VEZF1, WDR54, WIPF2, WIZ
